Paper: PMC1884150
Gene lists read by software from the paper's tables and supplementary files (Rummagene). Names were converted to human gene symbols, whatever the organism studied; row order is not kept.

Column: 1471-2164-8-113-S2.xls-Sheet1-Unnamed_14
Caption: aligned NT. Polyadenylation signals were found in 86/91 (95%) of the NTs (Additional file **2**)  Additional file 2Feature table for 91 NTs  Click here for file
Genes (21): HIPK1, GIPC2, JRK, LRRFIP2, MAPK8IP2, CDC16, ZIM2, HOXB3, TUB, TTC7A, MPP7, LRRC41, HDGFL2, SEC14L4, RASGRF1, MKNK2, TIMD4, RFNG, PIGH, PATJ, TNFSF8

Column: 1471-2164-8-113.nxml--Cattle_genome_contextg
Genes (10): TIMD4, MAPK8IP2, JRK, LRRC41, MKNK2, ZIM2, RFNG, SEC14L4, PATJ, HDGFL2
